Paper: PMC11439681
Source: Rummagene, which extracts columns of genes from supplementary tables. Genes are given as human symbols even where the study used another organism, and not in the table's order.

Column: fphar-15-1454523.nxml-TABLE_2-Target
Genes (25): BMX, CSF1R, DDR2, ALK, EPHA2, EPHB1, ABL2, EPHA8, EPHA7, ABL1, CDK2, ERBB2, EPHA3, EPHA5, EPHA6, EPHB4, EPHB2, EPHB3, BTK, DDR1, AXL, BLK, EPHA1, ERBB4, EPHA4

Column: fphar-15-1454523.nxml-TABLE_2-Target_1
Genes (25): RAF1, KIT, JAK3, ITK, FGR, IGF1R, HCK, KDR, FGFR4, ZAP70, JAK1, FGFR1, ROS1, INSR, TYRO3, FGFR2, JAK2, YES1, FGFR3, FRK, MAP3K20, FYN, INSRR, PIM1, FES

Column: fphar-15-1454523.nxml-TABLE_2-Target_2
Genes (25): MST1R, PTK6, MERTK, HDAC3, LYN, PDGFRB, HDAC6, PTK2B, NTRK1, RET, ROS1, HDAC2, HDAC1, MUSK, HDAC5, HDAC7, MET, NTRK3, PDGFRA, HDAC4, PTK2, LTK, NTRK2, SRC, SYK
